Paper: PMC3523278
Gene lists read by software from the paper's tables and supplementary files (Rummagene). Names were converted to human gene symbols, whatever the organism studied; row order is not kept.

Column: main.nxml--Gene
Caption: implicated in facilitating HCV entry into human cells. In a coordinated multistep process ( **Table 2**)  Expression of HCV entry factor candidates in human and miceHumanCD81OCLNCLDN1SCARB1LDLRNPC1L1EGFREphA2PCDHB5TfR1CLDN6CLDN9CD209CD209L/DC-SIGNR
Genes (11): CD209 CD81 CLDN1 CLDN6 CLDN9 EGFR LDLR NPC1L1 OCLN PCDHB5 SCARB1
